Gene lists read by software from the paper's tables and supplementary files (Rummagene). Names were converted to human gene symbols, whatever the organism studied; row order is not kept.

Genes (10): DDX17 DDX39B DDX3X DDX5 DDX60 DHX36 DHX9 IFIH1 RIGI SKIC2
Column: fcimb-12-1062553.nxml--Target_molecules
Caption: regulation of HBV replication cycle and the sensitization of the innate immune responses ( **Table 1**)  The detailed information on the interaction between HBV and DEAD/H-box helicasesDDX3DDX5DHX9RIG-IMDA5SKIV2LDDX17DHX36DDX60UAP56

Paper: PMC9732268
